Paper: PMC10355208
Gene lists read by software from the paper's tables and supplementary files (Rummagene). Names were converted to human gene symbols, whatever the organism studied; row order is not kept.

Column: jcav14p1707s2.xlsx-Table_S3-Table_S3_Differentially_expressed_genes_identified_in_high-_and_low-_TBCB_expression_groups
Caption: Supplementary tables  Click here for additional data file
Genes (2261): RNF126, CD151, CATIP, ADAMTS1, TRIM16, IL23R, EPB41L3, MYO1G, HCST, PTP4A3, CCDC22, RENBP, TMEM175, SLC6A1, UBXN11, ARHGEF10, LMNTD2, MVK, CLDN18, ADAMTS12, INPPL1, AQP12A, RAB1B, MMP13, SNAPC2, MAP1LC3A, KNL1, SNAI2, ELAVL2, ARRB2, AGTR1, CDH15, PRSS48, SLC16A10, LGR4, BBC3, ST6GALNAC5, FGF12, GAS2L1, SAA1, CEACAM8, SLC2A6, MAP3K15, CTSD, COL4A1, ADAMTS14, FLNA, PIDD1, ASPN, FAM181B, LAMA5, ARHGAP45, CFAP57, CNGA4, HTRA4, MARCHF2, CSDC2, TBX15, SH3BP2, GEM, ALPK3, LMO3, ANTKMT, KCNRG, NELL1, CDKN2B, TWF2, CACNA2D4, LPAR2, ZNF721, WNT3, CDH24, OSMR, SLC25A32, TRMT1, LYPD1, DUS1L, CD300C, ARSH, GALNT15, POF1B, PRL, NT5C, TRIM3, PILRA, LGALS1, ABCA4, RASGRP2, PROKR2, GPR158, OR51D1, CEACAM6, ANO2, ATP6V0D2, TFEB, ZNF695, NDOR1, ANO8, TMPRSS2, TUBA1B, C1orf122, OXLD1, B3GALT2, PHOSPHO1, ZFYVE19, PALMD, TRAPPC1, TMEM95, CFAP45, ARHGAP22, BOC, DLEU7, ULBP2, FRRS1L, NRGN, PLA2G3, FRMD7, PARP10, EDDM3A, FBXL6, APBB3, SOX21, TM4SF18, STATH, SLIT3, CENPE, COL9A2, POU6F2, TMPRSS11D, SLC16A5, IQSEC2, PTPRQ, RNASEK, CAVIN3, TGFB1, STXBP5L, DUSP26, AVPR1B, SRXN1, TMUB1, BOP1, SLC41A2, SLC19A3, C1QL1, OR6C4, KCNN2, ARMH4, CCDC38, LTF, NAA11, PCDH9, RGPD6, CDK2AP2, UBA7, ABCB1, KCNJ4, ZAP70, DLL4, MIXL1, PDE1C, RARA, CDC42BPA, PAPPA, GNAI2, ELOB, JMJD8, A2M, SEC14L5, BAHCC1, EFCAB3, ELF5, PADI2, ARHGEF19, SHISA4, OR2F1, STING1, APOBR, AFAP1, ADISSP, ALDH1A3, HAGHL, ACOT12, DPP7, FOXN4, PYDC1, PEMT, KLRG2, SATL1, PLXNB2, CALHM3, RBFOX1, CTSE, SLC44A3, FNDC9, YDJC, KCNQ1, CNKSR2, DENND2A, DNM3, PSORS1C1, FAM110D, RAPGEF4, TMEM187, TAGLN2, SLC35E4, PCOLCE2, CACNA1B, SCAMP4, SH3TC1, CAMTA2, CACNG2, SLC22A8, GAL, OR1L1, COL8A1, TRIM46, GUCY1A2, MIER2, PLCH1, ABCA7, PTPRB, ZNF732, ROGDI, ESR2, PRG3, ADH1B, PGR, H4C3, FLYWCH1, ENPP2, BBLN, TPTE2, HLA-DQB2, MMP27, CENPA, CDH23, THBS1, FTH1, SMIM29, RELL2, AP1G2, PTGIS, RNPEPL1, ZNF703, TRAM1L1, LGALS3BP, OR52I1, H2AC25, SNTG1, PRR7, CHLSN, CTTN, SEMA3C, PPP2R5B, ANKRD9, GRIA3, PDZRN3, CPN2, WRAP73, FAU, AP1M2, COL14A1, ITGAE, FIBP, CFH, ABCC9, ZNF385A, SLC26A11, LAMA4, PDLIM4, MUC12, PPP1R27, EFNB2, RDH8, MUCL3, ALPI, PLOD2, HECTD3, GPRC5B, CYB5R3, KAT2A, UBQLN3, D2HGDH, IRS4, SLC35G4, RILPL1, UPK1B, MYG1, FADS3, RHOC, AMN, ENGASE, SCGB3A2, ZDHHC1, NLGN4X, TMEM47, TNFRSF18, OR1B1, PHETA1, NPIPB15, SLC1A2, FMNL1, CORO1B, TAS2R30, TAF1C, SLC33A2, SLC11A1, C8orf34, RORB, FCER1G, OR14J1, CCDC124, HCK, EYA1, PBK, PLA2G4C, FAM124A, SIX4, OR2T12, ECM2, SSPN, TMEM236, MNX1, PPP1R35, OCEL1, KCNN1, CCND1, ASIC3, ADRA2B, KLF15, TRDN, TRABD, OR51M1, CRYBB1, MBOAT7, HCAR1, SLC15A5, TMEM119, IMPG1, VWA2, ANKRD13B, PON3, BNC1, OR1D2, HTR2B, CHST13, HOXC8, PCYT2, PGBD5, H2AJ, B3GAT1, ADGRE1, EGFLAM, SCN3B, AMPD1, SIX1, AK7, CIB1, HAPLN1, IFI30, PIK3R6, WDR90, HOXD3, NPTX1, CARD19, TIMP1, PRR27, DSC1, COL3A1, CCND3, CT45A1, C5AR2, ARHGAP4, OTOG, PCDHB7, RGS5, MAPRE3, RASSF7, TBCB, DAW1, IGFL4, TMIGD3, SMIM10, CST3, FMO2, GABRD, IRX6, WDR13, EBF1, CCDC74B, MT2A, FLII, PRKN, POSTN, XKR3, GPSM2, PEX39, LUZP2, CPSF1, ITGA8, KCNH1, CTCFL, PIM1, NALCN, SHOX, C4orf54, ANKRD29, DGKQ, CRAT, TOGARAM2, ZNF579, SIDT2, C16orf86, LTB, CCDC170, SCAND1, SHOC1, CLC, PIP5K1C, ALDH16A1, ITGB7, SLC51B, NOX4, MAP7D1, SSBP4, WAS, DUSP8, CTSA, NUDT18, CACNA1G, INSL6, TMEM125, CHCHD10, LCORL, NDUFB7, RALGDS, CD68, CALCR, ABI3BP, RPS6KA4, SDC2, THOP1, SRC, ADAMTS18, SPESP1, ADGRL4, E4F1, RAB3B, FREM1, IL12RB1, SLC12A9, DACH1, RHOJ, ABRA, VCAM1, KCNS2, MYRFL, KLF16, RUMY4, ATP2A3, MEGF10, WDR81, PFKP, TYMP, DNAJC5B, MAB21L1, PRR33, ANXA2, JAM2, SHISA7, ADRM1, NHLRC4, ADGRA2, TAPBPL, LRRC9, CDK10, GLRB, OPRM1, SRRM4, GPR139, GSTA4, OSCAR, C3orf80, F12, LRRC45, CHRD, TIMM17B, FBXW10B, WDR24, IL36R, RRAGD, GXYLT2, SEPTIN12, COMTD1, STOX2, CXCL14, VSNL1, IBSP, PAPOLB, OLAH, RTL8C, SLC37A2, CHRNE, HSF4, ZYX, NUDT11, NRBP2, KCTD17, SEC14L3, NFIB, GFRA1, RASAL1, RASGRP4, FASTK, NFKB2, LYPLA2, JUND, FHOD1, SUGCT, GNLY, SMYD1, CDH9, CAPN1, RARRES1, HSPB7, FAM234A, DGCR6L, OR1L3, TNFRSF12A, KATNB1, BTNL9, ESPNL, THY1, ACSM2B, PCLO, TMEM132D, NECAB2, SORT1, GPR25, TMEM130, WDR18, PAXX, NTRK2, TMEM132E, ARSA, GPR26, PRSS1, PLVAP, CYTL1, PCDHB5, STX10, CHMP1A, NMU, ANKRD36C, CFD, CFAP300, GNAT1, OR13D1, LZTR1, COL6A3, ABCG5, REP15, OR2G6, TCF24, ATP13A1, C17orf107, RIPK3, SPI1, LAMP5, ERBB4, OR51L1, ADAMTSL4, NINJ1, MYOZ2, PRB2, SGK1, L1CAM, ATP6V0E2, PGP, AIFM3, UNC119, TSPAN32, PITPNM1, CALB1, PWWP2B, GSG1, TLL1, PODN, B4GALNT2, CCL18, BTBD2, FRAT1, SLC10A3, GPSM1, MYADM, LILRB1, COL1A2, TAS2R7, ARHGAP11B, IMPDH1, CCDC188, PADI1, FDXR, MOGAT1, DMRTA1, LURAP1L, PSAPL1, SLCO4A1, DNASE1L1, HYAL3, RNF166, SLCO1C1, DIPK2B, KLRF2, PNPLA6, GSG1L, EHBP1L1, ZDBF2, LHX9, SOD3, FOXD3, TMEM35A, PRELP, HSFX4, IL12RB2, CD101, FGD2, ZNF513, MT-ND3, CYB561D2, PDLIM7, SLC38A3, TPPP3, GABBR2, NRN1, PITX2, RECQL4, EDDM3B, FBLIM1, LRIG3, LIPI, BGN, PCDH7, SLC38A12, RHOD, ZNF598, SERINC2, SBK3, RELT, BCO1, AXL, PCBP1, TMEM26, TNC, EFS, HHIPL1, PLA2R1, MDH1B, BCL2L14, PTPN6, CDK5, DOK2, BMP5, RABEP2, PLAAT4, PTGDS, DSCAM, CDKN1A, MCOLN1, FBLN5, INTS1, SPIC, CRIP2, CDC37, IRF6, TMEM98, APLNR, PKD2L2, TSHR, MT1G, SLC7A2, MIPOL1, SLC16A9, SMARCA1, AR, ZNF595, SMO, CLEC4F, PLCD3, SLC26A1, NAGPA, IRX2, RGS19, XRCC3, DCHS2, CXXC1, KCNE4, PTPRZ1, CPHXL, AOX1, OR1A1, POLRMT, LGALS3, RYR1, TNNI2, XKR9, CCDC89, SYSRN, MXRA5, HSF1, GRIN2B, GALNT13, GPR161, SERPINA1, PPFIA2, SLC67A1, GASK1A, RGS6, OLFM4, TNIP2, MYO15B, CCL8, COLEC12, TEKTIP1, GPSM3, ADGRG6, AFAP1L1, GCM2, BCL2A1, INSRR, GATA6, DSG3, CTRB1, ITGA2B, TNFAIP2, NXPE1, PRRX2, NPNT, CLCN1, RGS22, HOXB2, KIF5A, OTULINL, NPAP1, TUBB4A, NXN, CRH, PAX7, SLC43A2, SF3A2, LFNG, GOLGA8B, MRPL41, TAS2R13, TARM1, PLXNB3, ZNF804B, SH3GL3, BHMT2, DEUP1, DCXR, TTLL10, FGFRL1, MATN4, ZNF91, NRROS, IQCJ-SCHIP1, POLR2L, CCDC88B, ABHD8, RHOF, FAM50A, REX1BD, ARL9, UCN, DPP6, TMEM120A, NPBWR1, TCN2, OXGR1, NUDT22, SLC6A15, ZGPAT, MMP19, BCKDK, ZNF524, SMC1B, GADD45G, ANKUB1, SPMAP2L, CIMAP1C, PPP2R3A, GPS1, NOTCH2NLA, NXPE4, FGFR2, SH2D4B, TP73, ZDHHC11B, SALL2, SLC25A22, LCN8, THBS2, HAVCR2, SPEM3, NCKAP5, SLC25A21, CALHM2, SPTBN4, CNN3, PDGFRA, S100G, KRT222, TLL2, GJB7, ACTL8, LYNX1, NAV2, ADAMTS9, SERPINA5, TOX3, IL7, CPEB1, ADAMTS2, HLX, LAMA1, MAP3K11, NDUFS7, ECEL1, RUNX1T1, PRRX1, COL1A1, EPX, PMEPA1, OR51B5, FBXL8, ADAMTS3, NCF1, ABCA8, GPC6, CEP170B, CATSPERT, FAM89B, CORO1A, CSK, KLF5, MAN2C1, ONECUT2, LIFR, RGS14, HRAS, TRMT61A, LMF2, PRSS36, GSTK1, CCL16, CES4A, MTUS2, COPE, LTC4S, RSPH4A, TUBA1A, IFNL2, OR14A16, TRABD2B, NAP1L2, ADGRG4, ECT2L, PPP1CA, CORO7, ITGB2, CCDC196, DNAJC6, RHOT2, FAAP100, KIF14, TENM4, OR51Q1, UQCRC1, NR2F1, C5AR1, H2BC26, CCNA1, TECPR1, CADPS2, CYTH4, TNXB, INSM2, C19orf53, CD37, KIAA1210, NKAIN2, ATAD3A, ABTB1, YJU2B, TAS2R46, NICOL1, PRELID1, OPN1SW, PLEC, ACSS3, NELFB, FAM135B, PTAFR, NHERF2, ZFHX4, EBF4, H1-3, ALPL, SGO2, PDZD2, FAM20C, MRPL55, RHPN1, CHCT1, GLTPD2, CALY, PKN1, RIN1, PCDHB11, TSPOAP1, CD7, TENM1, CCDC83, NDUFV1, DSG2, RS1, TRHDE, MAB21L4, SLC12A8, ACSM5, MME, CXCL12, SEMA3E, KIAA0408, BMP10, EHD3, CD177, APOA1, FAM174C, SLC47A1, GOLGA6A, MT-ATP8, STUB1, COL21A1, ALOX12B, MEX3A, CYP27C1, CCDC107, UGT1A7, MT-ND4L, ATG4D, ARHGAP20, IFI27L2, CCNJL, GPR22, NCAM2, INPP5J, PER1, CCDC190, RNF150, SSNA1, ASPA, SIGIRR, FMN2, GAA, FCGR1A, UBC, CEL, ACTN4, HOATZ, TFAP2A, RBP1, PABPC1L, VSIR, UCP2, NLRP5, STAC, CHL1, MSX1, TNN, B3GAT3, TMEM238, PCYT1B, TEKT4, CIMIP2C, TMEM205, ROS1, ADGRB1, FKBP8, TMEM100, VENTX, TTC6, GAL3ST2, G6PD, SALL1, HSPA6, ACSM6, SAT1, LRRN3, TRADD, RNF113B, PCDH19, ORAI1, COLGALT2, CPTP, NCLN, GALK1, HES4, OTUB1, CLTB, UPP2, TDRD1, GDF15, OVCH2, RPS15, ACTR1B, EPB41L4B, NOVA2, BOLA2B, SLC5A12, OR2A5, RASSF4, MOBP, KBTBD11, PSG6, ALDH3B1, GMIP, SGSH, ZNF492, ACAP3, ABI3, PPP1R42, USP17L7, PLEKHG6, EHD4, OGN, HPS1, ARHGAP27, BATF2, ITGAM, CHAT, EVA1A, STXBP2, SHISA9, LIX1, PHLDA3, TREM1, H3C13, SIGLEC11, FRK, PLEKHH2, ANTXR1, EPHA3, ZNF296, XIRP1, MSLN, HHLA1, CD163, CDKN2A, CHRM2, ADH1A, ANXA3, CENPX, SRSF12, RGL2, C3AR1, CEACAM5, GPR87, KIF21A, TM4SF20, LMOD2, GPR35, ACAA1, CCDC148, PIM3, ARHGAP28, CCDC152, CENPF, DPP3, TRPA1, CCDC198, CA1, LINGO1, CSPG4, QTRT1, KLB, SELENOO, CIROZ, ZBTB45, WIF1, CSRNP3, TSPO, HCN2, COL22A1, DLGAP2, ABCD1, SLC26A6, KCNH3, DEPDC1, IL2RA, TMEM273, C11orf97, HMMR, CAPS, MAST1, C11orf91, SLC6A4, SDK1, DVL1, FCGR2B, GLI2, TAS2R50, CDKN2D, HSPB8, GHSR, PGLYRP4, PLOD3, RAB11FIP5, CCDC24, LST1, UNC93B1, SAC3D1, HOXA4, HSD17B10, NEDD4L, CHST7, ASB11, GMCL2, FAM13C, ABCG2, STEAP1B, PTCHD1, PARP3, ITGAL, RAMP2, ISG15, NLGN1, SLC25A48, ASPM, PLS3, OR10Z1, SLC22A31, TMT1B, FRMD6, KRT12, TMEM160, EXPH5, SULF1, TMC7, H4C13, NRXN1, ATP5F1D, GP2, MYH14, LRAT, LIN28A, CXADR, MROH2B, CDH5, SLC27A4, JPH1, SELENOV, CIAO2B, MAB21L2, TAAR1, KCNC2, IL1R1, GGT5, PPDPF, IGFBP5, SGIP1, MAPK8IP3, CAMK1G, SOX9, OR1L6, CCL14, PRH2, TBX3, ADRA1A, VAX2, CNMD, ALDH4A1, SLC22A3, ZNF20, GFRA3, OR56A1, MYOF, TTC34, SYNPO2, SLC6A2, RGS7, LHX2, CAPN15, CFAP119, TAS2R41, PRSS2, FAM3D, MEIOB, ACADS, BEND7, CTXN1, LDLR, RABGGTA, TBC1D3E, FAM110A, VWA7, UNC13C, NDUFS8, GPC4, FBRSL1, QSOX1, ZNF735, SCRN2, ZNF257, ABCA13, DLL3, HPSE2, COL17A1, SLC1A7, PRKCD, S100A2, OR13A1, GPR151, ITPK1, PFKL, SLC22A7, FNDC1, TCIM, STYK1, KRT77, ATP13A2, MLST8, CLRN1, MCMDC2, PCED1A, NKX3-2, TRPM3, OR6V1, CASP5, SEC14L4, FPGS, ATP9A, COL4A4, CD80, GTPBP6, ADAM15, DDR1, ZNF90, COX8A, CENPT, DGAT1, IDH3G, PUSL1, C1QTNF1, PKIB, RELN, OR4D9, ZNF628, LRRN1, SYTL1, SLC38A4, EBF3, PLEKHG4B, TOR4A, KSR2, TSR3, STRA6, FSTL1, MMP8, TMED7-TICAM2, NKX2-3, ZNF626, CD83, ZNF729, GIMD1, GPX4, LTB4R, MFSD12, ACSM2A, LMAN1L, NOTCH2NLC, PCBP3, FZD8, LAMTOR4, ADAT3, TNFRSF4, APOBEC3H, AFF2, NSMF, MAFB, SPZ1, SERINC5, SLC9A4, LMX1B, NDST3, TAS2R43, CLMP, TOMM40L, EME2, EGFR, CD74, FKBP10, OR5AN1, NEURL1, CSGALNACT1, ASTN1, HTR7, WDR86, PLD3, LENG8, RAB11B, GRIK3, C10orf67, OR13C8, IL4I1, ACD, TMPRSS12, SEMA6D, CACNG4, TDRD15, LRRC25, AP2A1, PYY, CDH12, COL4A2, RHOB, CCN4, MICAL1, LRRC75B, CCDC106, MYO18B, SCN9A, ACOT7, TRPC4, IRAK1, ZDHHC12, PSG3, MT-ND6, LDB2, EGR2, LOC102723475, FGF23, U2AF1L4, GYPA, LRRN4CL, F13B, IGF2, SETSIP, OGDHL, PCDHB1, CFAP92, KBTBD13, EXTL1, MSR1, CPXM1, DHCR24, PHLDA2, PRKG2, METTL26, CRTC2, BRICD5, SCNN1B, SAMD4A, LRRC10B, RTL1, LAMC3, EFNB3, CSNK1A1L, DUSP23, SLC66A2, FGF5, RBCK1, PEPD, PTPN13, CXCL16, APBA2, SPX, PICK1, PLEKHG7, HS3ST2, FGF13, GRINA, HK3, GLB1L2, FRMD8, C1orf105, NUDT8, SLC16A8, PDZD8, IL33, FBXW5, UTF1, CALN1, PRKAA2, CDH1, LY6E, TNFAIP6, CP, HOXB4, STAT6, CCDC171, BHLHE41, RGPD5, FBXL15, OGFR, BPIFC, MGAT4C, CDCA2, SLC75A1, TLX3, PANX2, SOST, PCDH18, PCDHB16, LILRB2, MATN3, SCO2, CASP14, ARF5, MUSK, FAM184A, GUCA1A, UPP1, SULT6B1, CIMAP1B, RUNDC3B, H1-5, MYT1L, VPS28, THRB, BMP6, HMOX1, ENO3, RHOG, HTR3B, MMD2, YIF1B, PLCB2, CUX2, ANGPTL3, HNF4A, ENKD1, TSBP1, MAPK10, ARL6IP4, ST6GAL2, COL10A1, SGO1, FERMT3, KIAA1549L, EPHA6, SAMD5, C1QTNF7, ASIC2, RAB24, MYBPC1, FBXO39, SHARPIN, NOC4L, SERTAD4, RFNG, TYROBP, ZNF556, ZMYND15, TOP2A, LRRC18, RFTN2, MAFK, PFN2, CATSPER1, SOX1, ZBTB8A, ABHD11, OR1C1, SELE, C3orf70, ZBTB17, NAPRT, UNC5C, TEX101, FRAS1, RILP, NEFM, MFAP4, PLXNA3, TBL3, MC4R, CCDC68, GABRA1, OR7G2, GHR, CASQ2, GUK1, NOS1, AQP1, CEACAM1, DENND6B, WNT5A, ZIC4, HR, GFER, HGS, TLCD4, PIP, TAS2R42, SHISA6, PLEKHN1, UNC13D, MRPL12, ZNF157, ARL2, PID1, SREBF1, AS3MT, MYO7B, MS4A14, B4GALNT3, JOSD2, PCDH17, PARD6A, SLC16A2, ZGLP1, DSG1, NTRK3, KCNN4, MMP16, ABCC8, ID4, MRAP2, TPPP, LRP2BP, PRH1, ROMO1, PRR36, TENM2, PDK1, DUSP21, CNTNAP3B, SCX, PDF, ARRDC1, PAX3, CATSPERB, ENDOG, ZFPM2, SCPEP1, ARHGEF15, WNT9A, BEST3, WNK3, VPS9D1, CCS, ADGRF5, CKAP2L, CLDN14, PDE10A, ESRRA, FN1, MOV10L1, LY86, YAP1, SLC17A9, PLD5, INAVA, POLR2E, MICOS13, CARD9, AKT1, NPEPL1, PTH, ANKRD31, FGR, SIPA1, C7, METTL24, PCDHA9, ELN, GREB1L, RNH1, PPDPFL, PLA2G15, TRPV4, CEBPB, NGFR, DCT, MRI1, ABHD17A, GPR4, CTSL, LYPD2, APOB, SFXN3, CHRDL1, PHKA1, FOXB2, CCSER1, CAMK1D, PPP1R12C, AMH, INO80E, SH3BGRL3, TNFSF12, SMIM33, IGSF21, INHBB, NOSTRIN, CXCL11, NPTX2, LGALS9, SPARC, KIF26A, EMP3, SLC5A8, AIP, ARID5A, ZNF775, NANOS1, NFIA, GTF3C5, OSBPL7, FURIN, MBD3L1, P2RX1, FMO1, MVP, MAGEL2, ARSF, DLGAP5, MT1X, ZBTB7B, GAD1, CADM2, ORM1, TMEM233, TOR2A, ZDHHC8, PYCARD, VANGL2, SLIT2, LRRC19, CYP26B1, DEFB108B, ADH6, WASHC1, OR1N1, TERB2, TAFA5, SAXO1, AQP5, SULT4A1, NDFIP2, MVD, PHPT1, SLC25A1, TEPSIN, TBC1D3L, GAMT, ZNF728, KRTAP9-6, IRF7, EML5, SLC4A4, MRPL23, FBN1, BOLL, H1-8, EYA4, CCDC177, GRK6, PNPLA2, KCNJ12, YBX2, MAP3K6, SYT12, TYK2, PLEKHJ1, SOX6, PLCXD3, TRPC5, BCL6, SPATA2L, ASGR2, GPC3, MLXIPL, TAS2R31, BATF, PPM1M, C12orf56, PRODH2, SLC22A2, ATP4B, WWTR1, HSPA4L, HP, CITED4, LSP1, GDI1, PCDH8, KL, KIR3DL2, ANO3, ESRP1, FGF7, OMD, TJP1, TP53I3, ZC3H12C, BAX, PLOD1, FAM47E, GRIA2, KLC2, ARL2BP, C11orf24, CCDC141, CR1L, IGLL1, TXNDC8, ASB2, CD14, MMP7, C4orf51, GPR101, PLPP4, DCN, PCDHB8, CORO2B, ZNF503, CRISP3, CCM2L, AKR1D1, SH3BGRL2, C1QL4, TMPRSS11A, HOOK1, SLC12A7, UCKL1, GRN, DLX4, LBP, TMEM191B, CDC42EP5, EMX1, GRIP1, GALNT5, PCDHA5, MIIP, ISL1, RASL11A, ENPEP, C1QC, TRPC6, CAMKK1, SLC2A4RG, GPBAR1, ARHGEF28, EDNRA, SLC1A6, GPR55, TMEM200C, FASN, ABCA12, CCDC159, ITIH5, CBLN2, HES3, OR52I2, VIT, TMEM150C, MOXD1, TRIL, KLF2, ATP6AP1, TBX18, ODAD2, RHBDF2, PPP6R1, SELPLG, VNN2, EFCAB10, RYR2, AZGP1, CLCN7, CD5L, LRFN4, COL16A1, ZFPM1, TBC1D17, FMO3, THSD7B, OR6F1, NWD2, POLR2I, GSDMC, SVEP1, PRDM5, PDCD1, CLASRP, ATP6V0C, EFEMP1, TET1, EBF2, CCDC179, LUM, FAT3, NOX5, OR13C4, ADAMTSL1, ANOS1, LSM10, SHISA2, NCAN, HOXB5, KCNJ13, PDLIM3, HPD, GOLGA8T, SOCS1, CYBA, NEK8, ARTN, CREB3L3, PLAAT1, SLC52A2, OR2L5, ADH4, TRHR, NAV3, STK36, PPP1R17, MGP, CAPG, GIPC2, SMIM11, WDR87, LTBP2, CNTNAP2, EBI3, ZNF580, ALPP, CDH18, BEGAIN, SHISA3, CHTF18, SH2B2, GDF6, DCAF15, ANLN, ARGFX, OR52K1, CLIP2, ARHGAP33, RHBDL1, LYPD4, AHSG, ITGAX, SH3GLB2, CYP4A11, NUP62CL, LCN6, RAB33A, SBNO2, STK32C, VGLL3, HMGCLL1, ACADVL, PLSCR3, NDNF, PPIAL4E, PGAP6, LDLRAD2, OR5AS1, MROH9, PAQR4, CSNK1G2, LAMA3, PCDHB6, DNAJB7, IDUA, PLEKHS1, PTPN23, DLX5, CCN6, CD207, PVALEF, TMEM132B, TNFRSF17, ITGA7, COBLL1, DOCK3, GALNTL5, KIF4B, GPR160, NGB, MEMO1, SHKBP1, HOXD4, S100A11, METTL21C, PI15, SULT1C2, SIX3, PLPPR2, CRYBA1, GDF3, AJAP1, PRXL2A, TMEM259, CCDC80, DPYSL3, IGFBP3, KBTBD12, DYNC2I2, INF2, KIR2DL3, MATCAP1, CDH11, ATP6V0D1, TCTA, STC1, KCTD4, AGR2, SCUBE2, MGAT2, STK11, TEDC1, TUBB8, ACE2, SHISAL1, EFHD2, PLN, SRARP, NTRK1, GJA1, PBX1, ADCK5, INSYN2B, SLC35G3, OR1N2, OR2M2, GLI3, FAT1, AURKAIP1, NFKBIE, NME3, MEX3D, SLC7A14, C2, RRAD, RRAS, MGAT4B, GRID1, RASL12, BMERB1, APBA3, USP17L2, SLC39A13, PSCA, COL15A1, SACK1F, PRB1, CCL3, EDN3, CAPNS1, COL2A1, WDR54, PSAT1, IRF3, YPEL3, DYNLT5, FGD1, PSMG3, TPSD1, TF, GSX1, ANGPTL2, FMOD, TP53INP2, LRATD1, CLCN4, NKX6-2, UBTD1, NTN1, RHBG, SRM, STEAP2, ANKRD30BL, OTOP2, F2RL2, GPX1, PDE1A, IFITM2, NKAIN3, STK11IP, PAPPA2, SLCO2B1, GPRIN1, TP53I13, PRG4, PLEKHM2, TNK2, COL9A1, ADCY7, FTL, PPIAL4G, PORCN, HOXC10, DYRK1B, BRAT1, SLITRK2, KRT79, AP3B2, SDSL, SPEG, SECTM1, DDR2, TTYH3, HOXD8, CLUH, TAS2R19, PRDM14, NCF4, DPEP2, TPSB2, APRT, SPARCL1, SLC39A4, C1QTNF4, LRRC61, RHBDD2, CCBE1, TPD52L3, LRP10, SGCZ, ARMC12, RPUSD1, RAMACL, ZNF723, ADGRE5, FOXA3, MSI1, CAPN10, PHLDB2, ANKRD18A, ZNF716, FBXL7, TCIRG1, ESM1, RAI14, S100A6, EDN2, VSIG4, ART1, STOML3, RASAL3, RHCG, MIB2, PTX4, RSPO3, SLC38A10, OR2A12, S100A10, SCAND3, FRG2C, HMGN5, LOXL4, SNURF, RNF152, CLGN, KCNIP1, LRRC15, WARS1, KCNJ15, GPR78, MUC3A, INKA1, R3HDM4, GALNT17, CIC, SPATA20, CKM, GNGT2, IZUMO4, DCDC1, ADAM30, VPS16, DOCK9, CADPS, SLC16A14, CERKL, OR51I2, PDE5A, PARD3B, ADAMTSL3, CC2D2B, NBEAL2, NNMT, TOPAZ1, ITGB6, INAFM1, RARB, SNX25, NCDN, NOD2, APOE, CRIP1, SPINK9, PATE4, GATA2, LAYN, TELO2, CCDC74A, VAX1, BARHL2, WASF3, ZNF486, WNK2, KCNT1, NAA80, DPYSL5, PCDHGA8, ZIC1, NECTIN4, GNB2, ARID3B, HCN1, LCN10, COL12A1, YIF1A, SLC30A10, HFM1, EMCN, JPH4, BCL3, LSS, FRZB, GPR52, MRPL4, CHST5, KIFC2, CYSLTR2, TNFRSF1B, MAP3K10, F7, ATP6V0B, AGBL1, LIMK1, DLG2, FOXB1, AMER2, NFKBIB, PFN1, KLHL32, CXXC4, WDR6, MYRF, FLRT2, DIP2C, TFE3, ZC2HC1B, MARK1, GPC5, ZNF415, CCDC187, MRO, PELI3, KCNJ11, SIRT6, LIMD2, ABCC3, NR2E1, ZBTB20, PLXNA2, ZDHHC11, GJA5, DCLK1, KISS1, ALOX5, PTGES2, ZNF213, NKX2-4, EYA2, F9, RGPD1, SHANK2, NT5E, TUBB6, PRTG, ACOT6, ALDH1L2, TAS2R9, OR14A2, CD19, PCP2, MCF2L, ISL2, SH3BP1, MED16, MTMR7, ZNF208, FBLN1, POU5F2, FLT1, NFASC, CYP4Z1, OR10H5, NUBP2, TSKU, SH2D1A, TYRO3, NRSN1, ENPP1, ARHGDIA, LILRB3, MCAM, GABRB3, KLHL17, VMO1, SLC24A2, FOXQ1, HMG20B, KRT15, SGSM2, SHCBP1L, OSBPL10, MAZ, XAB2, ARHGEF1, CISH, FBN3, PCDHB12, FAM107A, ZSCAN4, RFESD, SYT16, C1QB, ADAM8, EIF6, ADAP1, PCDHB10, SFTPD, ANKRD2, C1QA, ANGPTL1, LLGL1, OR5A1, TTLL8, CAMKV, TCP11, GABRG1, MPPED2, NOXA1, PEX16, ADAMTS20, LMNA, MAGEB2, NSUN7, RNF180, VWC2L, TICAM1
